Gene lists read by software from the paper's tables and supplementary files (Rummagene). Names were converted to human gene symbols, whatever the organism studied; row order is not kept.

Genes (15): FAP, VEGFA, CSF1R, CCR4, IDO1, NT5E, TLR8, JAK2, PDE5A, FOXP3, TNFRSF18, STAT3, CD40, KDR, ICOS
Column: cancers-12-03377.nxml--Target

Paper: PMC7696050
